Paper: PMC5099695
Gene lists read by software from the paper's tables and supplementary files (Rummagene). Names were converted to human gene symbols, whatever the organism studied; row order is not kept.

Column: srep35371.nxml--Interacting_SNP
Caption: SNPs at the PITX2 locus. The full list of 17 SNPs is shown in **Table 3**  The list of 17 AF top SNPs. It includes four independent SNPs at the PITX2 locus (with a number in parenthesis), and one top SNP at remaining 13 AF lociKCNN3PRRX1CAND2PITX2 (2)PITX2 (1)PITX2 (3)PITX2 (4)GJA1CAV1C9orf3NEURLSYNPO2LCUX2TBX5SYNE2HCN4ZFHX3
Genes (5): ZFHX3, AOPEP, HCN4, NEURL1, CAV1

Column: srep35371.nxml--Unnamed_4
Genes (8): MITF, TENM2, ATXN1, GABBR2, RIN2, CRYZ, SLC28A1, SPON1

Column: srep35371.nxml--Closest_Gene
Genes (13): GJA1, AOPEP, CAV1, SYNPO2L, CUX2, HCN4, NEURL1, ZFHX3, PRRX1, CAND2, TBX5, KCNN3, SYNE2
